Paper: PMC10060535
Source: Rummagene, which extracts columns of genes from supplementary tables. Genes are given as human symbols even where the study used another organism, and not in the table's order.

Column: Table_4.xlsx-Sheet1-genes
Caption: with the expression level of ESPL1. We performed enrichment analysis on these genes ( **Supplementary Tables 4**)  Click here for additional data file
Genes (199): SERGEF, PJA2, TCTA, GARNL3, SHC2, PDE2A, CTSO, PTPRM, PER1, RGN, ATP8A1, ENTREP1, PHF1, WBP2, ATOH8, ACSM5, CCDC159, CRY2, PDE8B, HDHD2, EPDR1, CCDC85A, SYPL2, RCAN2, KLF15, TCEAL1, SYNE1, ABCA8, GABARAP, TMEM232, BBS1, PACRG, GTF2IRD2B, LIMCH1, NAP1L5, RIC3, MPDZ, CGNL1, PDE7B, FAM47E, PINK1, KCNAB1, TNS1, GPRASP2, MXD4, POU6F1, MOCS2, KCNK3, FAM107A, CYB5D2, C6orf89, ST6GALNAC6, CDNF, NDFIP1, MORN4, CRYL1, ZMAT1, COX7A1, IVD, ZNF483, ZCWPW2, SCN4B, CPE, SLC25A4, LMBRD1, FYRD1, MAGEH1, SNRPN, MAPK10, UBL3, RANBP3L, CAMK1, STX12, FAM13C, RNF180, EID1, NAP1L2, NKAPL, F8, NME5, REEP5, GABARAPL2, HLF, DNAJB9, ZBTB4, UFSP2, ISCU, PABPC5, GPIHBP1, ZFP2, DIXDC1, TNFSF12, DHRS7, CLN5, C3orf18, DLG2, LIFR, RPS6KA2, C18orf32, SMPD1, FBXO8, SLC4A4, PBXIP1, SERINC1, VAMP2, MAP6, TRIM23, TMEM8B, NR3C2, CPEB3, ARL6IP5, FHL1, CBX7, PDK4, EMCN, CLU, CRELD1, KLHDC1, SLC25A42, SCARB2, CASD1, SCN1B, CALCOCO1, ITM2B, KLF9, BTD, PTPRN2, SLC27A1, MOAP1, GLIPR1L2, TCEAL4, APH1B, TSPAN31, ACBD4, CCPG1, S1PR1, GNPTG, PEBP4, LRP2BP, SEC22C, CPEB4, FBXL5, TMT1A, SORBS2, SECISBP2L, LDB2, CREBL2, RNF146, EFCAB6, AKTIP, ZNF25, ARHGAP6, UBXN6, APBB1, GABARAPL1, TSPYL1, DHRS12, CLEC3B, ZDHHC15, ZBTB47, FBXL17, GTF2IRD2, VPS11, NBEA, CIRBP, ARMCX3, ADD1, ZBTB16, ADHFE1, SPRYD3, SLC22A17, CGRRF1, TMEM88, SGSM1, HIGD1B, SPATA4, ABHD14A, GOLM2, EDNRB, KNDC1, PNPLA7, TEF, TERF2IP, DMGDH, KANK3, BBS2, LMF1, CYP4V2, PLCXD3, DMRTC1B, TK2, HABP4, GPRASP1, TCEAL3, KBTBD3, GNG7, GPM6A, TXNDC15, MAGI2

Column: Table_3.xlsx-Sheet1-Gene_Symbol
Caption: to ESPL1 expression (the list of the top 200 similar genes is provided in **Supplementary Table 3**)  Click here for additional data file
Genes (197): AURKA, KIF18A, NCAPG, POLE2, DTL, GEN1, MYBL2, ZWILCH, CDT1, ESCO2, TRAIP, TONSL, MAD2L1, DDIAS, BORA, XRCC2, ILF3, KIF24, MCM2, E2F8, TRA2B, KIF20A, CENPL, CEP85, RUMY3, FBXO5, WDHD1, SPDL1, SPC25, CDC7, FIRRM, CCNB2, CLSPN, CDC45, SGO2, TUBB, DBF4, FANCD2, CENPK, KIF4A, HROB, PRC1, XRCC3, NCAPD2, DAZAP1, CENPH, NUF2, ZBTB39, NEK2, ORC6, HASPIN, ZWINT, FEN1, KIF11, RUMY4, RCC2, CENPF, TTF2, FANCB, NCAPG2, DEPDC1, MCM3, CIP2A, RUMY2, RACGAP1, NDC1, CDK1, CENPO, MCM10, KIFC1, MTBP, KIF2C, RAD54L, FANCA, SPAG5, CHAF1B, CCDC138, DLGAP5, GINS1, SASS6, SGO1, CDCA8, KNL1, CCNB1, MND1, TICRR, CCNF, PRIM1, NUSAP1, IQGAP3, CENPA, ORC1, POLE, TTK, CDCA4, CDC25A, ERCC6L, CCNA2, KIF14, TROAP, RAD51, DNA2, ARHGAP11A, RAD51AP1, MELK, CKAP2, CDCA3, SKA1, UBE2C, LIN9, LMNB1, KIF15, OIP5, EXO1, KIF20B, NDC80, CAD, HELLS, MASTL, POLQ, TIMELESS, RRM2, MSH2, NASP, PTBP1, KNTC1, CDC25C, LMNB2, GTSE1, BUB1B, RFWD3, CHEK1, SRSF2, KIF23, FOXM1, BRIP1, UBE2T, TMPO, MCM6, RFC5, HJURP, CHAF1A, HCFC1, GCN1, PCNA, FANCI, SMC4, EZH2, CKAP2L, PA2G4, DSCC1, BUB1, SKA3, SRSF7, SMPD4, TOPBP1, CENPE, POLA2, MIS18A, CEP55, TEDC2, MCM4, ASPM, XPO1, AURKB, BIRC5, TAF5, CDCA5, HMMR, PIF1, CENPI, INCENP, NCAPH, KPNA2, TPX2, NEMP1, DDX11, MTFR2, TDP1, MCM8, EME1, PLK1, MCM5, SENP1, WDR62, MKI67, BRCA1, AUNIP, KIF18B, PLK4, DBF4B, SHCBP1, ASF1B, POLR2D, MSH6, PARPBP, STIL
